Paper: PMC11489052
Source: Rummagene, which extracts columns of genes from supplementary tables. Genes are given as human symbols even where the study used another organism, and not in the table's order.

Column: main.nxml-Table_5-Gene_ID; main.nxml-Table_6-Cohort
Genes (7): ULK1 TIMM17A GABARAPL1 BAG4 TOMM70 FBXW7 VPS13C
